Source: Rummagene, which extracts columns of genes from supplementary tables. Genes are given as human symbols even where the study used another organism, and not in the table's order.

Genes (26): MYBPC3, SYNE1, BAG3, JPH2, FLNC, DMD, MYH7, RBM20, TNNT2, TNNC1, ILK, MYH6, DSP, FKTN, CSRP3, ANKRD1, SCN5A, ABCC9, LAMP2, LMNA, PLN, PDLIM3, TPM1, DSG2, TTN, LAMA4
Column: Data_Sheet_2.xlsx-Sheet1-Unnamed_2
Caption: Click here for additional data file

Paper: PMC10236477
